Source: Rummagene, which extracts columns of genes from supplementary tables. Genes are given as human symbols even where the study used another organism, and not in the table's order.

Genes (6): BMP7 LRG1 PLK4 MKI67 MAP1LC3B MRPL28
Column: ijbsv19p2817.pdf-0-Unnamed_0

Paper: PMC10266079
